Gene lists read by software from the paper's tables and supplementary files (Rummagene). Names were converted to human gene symbols, whatever the organism studied; row order is not kept.

Genes (84): AHNAK2, AKAP12, AMIGO3, ASIC3, AVIL, CALCA, CALCB, CHRNA6, CHRNA9, CHRNB3, CLDN19, CLRN2, CNTF, COL28A1, DHH, DHRS2, DRGX, DUSP15, EGR2, FGF4, FKBP1B, FOXD3, GFRA3, GNG3, HOXD1, HTR3A, IL17B, INSM2, ISL1, ISL2, KCNA10, KCND1, KCNH6, KCNK18, KCNS1, MPZ, MRGPRD, NCMAP, NEFH, NMB, NTRK1, OC90, P2RX3, PIRT, PLA2G3, PLEKHA4, PLEKHD1, POLR3G, POU4F1, POU4F2, POU4F3, PPEF1, PPM1J, PPP1R1C, PRDM12, PRLH, PRPH, PRUNE2, PRX, PTGDR, RET, SCN10A, SCN11A, SCN9A, SCRT2, SFRP5, SHOX2, SKOR2, SLC17A6, SNCG, SOSTDC1, STMN2, SUSD2, TAFA3, TLX2, TLX3, TMEM132E, TPPP3, TRAPPC3L, TRARG1, TRIM67, TRPV1, TUBB3, UCHL1
Column: v1.xml-Table_2-Unnamed_0

Genes (80): A3GALT2, ADAMTS16, ALX1, ANGPT2, ANGPTL7, ANKRD33, ASCL4, BIRC7, C1QL4, CCDC172, CCKAR, CCL1, CDK15, CLRN1, CRYGD, CSHL1, CST5, DAPL1, DLX3, F2RL2, FABP7, FAM178B, FGFBP3, FRMD3, FSTL1, FXYD2, GABRA6, GAL, GLDN, GNAT3, GPHA2, GPR142, GPX2, GRXCR2, HMX1, HTR3B, IBSP, IL31RA, INSC, KCNG3, KCNG4, KCTD19, KLK5, KLK8, KLRG2, KRT27, LHFPL1, MIA, MRGPRE, NEFL, NEFM, NOTO, OTOA, PHLDA2, PMFBP1, PMP2, POU2AF2, PRL, QRFPR, RDH12, SERPINE3, SERTM1, SHC4, SMCP, SPTBN5, STAC, SYNGR4, TAC1, TECTA, TIMP4, TMEM233, TMEM239, TMEM255A, TNFSF12-TNFSF13, TPBGL, TRPA1, TRPM8, TSPAN8, TYRP1, VWA7
Column: v1.xml-Table_2-Pearson_s_R

Genes (14): CALCA, CHRNA6, CHRNA9, CHRNB3, HTR3A, KCNK18, MRGPRX1, NTRK1, P2RX3, QRFPR, RET, SCN10A, SCN11A, TUBB3
Column: v1.xml-Table_3-Gene

Paper: PMC6008200
